Paper: PMC11237882
Gene lists read by software from the paper's tables and supplementary files (Rummagene). Names were converted to human gene symbols, whatever the organism studied; row order is not kept.

Column: PRO-33-e5094.nxml-TABLE_1-Protein_name
Genes (5): CAP2, DBN1, RAX, WBP2, WIPF2

Column: PRO-33-e5094.nxml-TABLE_2-Protein_name
Genes (15): CAP2, DVL3, GPR179, GRID2IP, HOXB2, LSR, NEDD4L, NFASC, PSORS1C2, RAX, ROCK2, SH2B1, SMR3B, WASF2, WIPF2

Column: PRO-33-e5094.nxml-TABLE_3-Protein_name
Genes (15): ABI3, CEBPB, DBN1, DSCAM, DVL1, FAT1, FLNC, IQSEC3, KANK4, PCDH15, PRRC2B, RARA, SH3BGRL, WASF2, WBP2
